Gene lists read by software from the paper's tables and supplementary files (Rummagene). Names were converted to human gene symbols, whatever the organism studied; row order is not kept.

Genes (2450): HYPK, NXN, CNN2, MSTO1, RPS4X, PSMD3, NEMP1, TRAPPC8, DNAAF5, ESYT1, MAGEF1, BOP1, PDCD2L, RHEB, CNDP2, EXOC7, TNFRSF10B, UBXN1, LIG1, GINS4, ZNF146, NPTN, RBM39, PPP4R1, QARS1, TFIP11, PJA2, GOLM1, SCAMP1, FAM91A1, TBC1D9B, VEZT, SRXN1, NABP2, TK1, FAT1, BLOC1S6, ATP5PF, ERGIC2, LRPPRC, ATG4B, ACLY, SUPT5H, GADD45GIP1, HMGB2, UQCRFS1, HINT3, NOP58, SLC25A17, SCAP, PES1, SBF1, PCGF6, SF3A1, RIMS4, PARL, DYRK2, KDM4B, LGR5, UNC5B, ZC3H18, DCTD, KDM5B, SERINC1, H3-3B, ARL8B, SRSF10, MAP1LC3B, DIMT1, CDCA7L, ABHD12, PTK7, RALBP1, RBM12, MEGF8, TRAPPC1, DDA1, AHCYL1, SLC39A6, POLR2E, KDM5C, RPS19, PARK7, EIF4A3, ATAD3A, ZMPSTE24, CHAF1A, PTPA, CS, SCRIB, MYC, ARF6, ZNF544, THRAP3, ARPC4, PNRC2, PSMC4, CDK6, ZNF274, RPSA, SMPD4, GLOD4, PTPRG, ASPNAT, NPM3, SCAF11, PELP1, VAT1, NAP1L1, USP5, MRPL43, SLC35B1, DAPK3, DHX37, RPAIN, AKAP8, PDZD8, CCDC6, CENPU, ATRN, CLCN7, BDP1, ENTR1, MYO10, MFGE8, ARHGAP35, BMAL2, MKI67, MICALL1, SREBF1, LETM1, MCMBP, HACL2, CDK4, GNB4, CHML, BAG2, SSX2IP, SACK1D, HOMER1, COPS6, LNPEP, BMI1, PRDX6, POLRMT, GALNT11, PM20D2, CHP1, ATP13A3, CABIN1, YY1, SFSWAP, NDUFB6, TXNDC5, EIF3L, BLTP2, PAF1, PRPF8, SHLD2, FAM53B, CUL1, PFDN1, POLR2J, ATF6, FOXJ3, NIPAL3, WDR11, USP28, PURA, SCD, DDHD2, ANKS1A, ICMT, CDC45, TASOR2, ITPK1, HNRNPH3, LAMA1, PCBP1, DCTN2, RIMOC1, FBXW11, YME1L1, DENND4B, RECQL, PTCD3, KIF14, PHAX, ARPC5L, UBXN6, EXOSC5, ECD, CPD, ANKHD1, CAMSAP2, C19orf53, COLEC12, GTF3C4, MAPRE1, TRMT1, ADAM9, PRRC2A, CAND1, TTC3, RNF220, NOSIP, REEP5, CCDC85C, GOT1, WASHC2C, DLG1, WRAP73, MANEAL, SELENOW, COA7, WDR36, ANKRD27, THOC1, IER5, EIF3K, POLR2I, ADIPOR2, PPP4R2, FASN, PAPSS1, AP1B1, SLC25A39, NAMPT, ANAPC16, MOGS, DMKN, GNG12, B4GALNT3, PUS7L, PHB1, CAD, IPO5, WWC2, AMH, RPL41, NVL, SPART, RPS23, GNPDA1, CCNL1, SUB1, LRP6, ECSIT, STRN, LRRFIP1, DDI2, EPB41L3, ABLIM1, RPS18, KIDINS220, VIM, DNAJC21, DHX38, TRAK1, STK24, HEXB, TIMM23, NGRN, WDR6, SORT1, UNK, SMG6, ANAPC2, RPS6, ELP2, MAPRE2, BICD2, SRP14, SAFB2, DCP2, SLC19A1, NAA20, GOT2, PANK2, MED25, RBBP5, GNAI1, P4HB, PCBP2, AGPAT5, CD164, CDK5RAP1, CDK12, ZNF507, ENO2, KIF1C, C9orf78, CEP350, RPLP1, UIMC1, RECQL4, ARFGEF2, XPO4, WDR45B, DYNC1LI2, LRFN1, SEC24C, RABL6, ABI1, CTDSP1, ARL6IP5, MANF, BTBD3, CKMT1A, AHSA1, USP13, AKT2, RBBP9, EIF3I, DIAPH1, TTC1, EAF1, EMG1, POLR2B, MED24, SSR3, SLC1A5, DLC1, ZDHHC2, MAP2K1, FBN2, KPNA4, TMED2, HDAC3, KPNA2, MLXIP, ACTN1, ADCY3, TNPO1, SPOUT1, MICU1, TXLNG, PCDH7, MOAP1, TENM3, PCNX3, RASEF, ACACA, PSMD6, WDR41, RAB3IP, SS18, MCFD2, MFHAS1, NR1D2, CNOT7, AP3M1, SRRT, CSNK2A2, NOC2L, NFE2L1, TOMM40, ATP6V0A1, UBE3C, SLC38A10, ASXL1, PKP4, ELOA, GANAB, TIMELESS, NELL2, CHMP7, PRPF3, UBA2, CCNL2, SIPA1L3, CCNB1, PEPD, STIL, DDX3X, TMEM185B, POLG, IFRD2, HNRNPA1L3, PFKM, NCAPG2, EDC3, EDRF1, ITCH, ELP1, IER3IP1, CD2AP, GGCT, TNIK, UQCC1, FOXM1, HACD3, NSD2, TMEM201, COG2, EGLN2, VIRMA, XRCC3, C12orf75, RFC1, EMC1, RAP1A, POLR3A, HDAC1, DDRGK1, RPL18A, C12orf57, TMED5, MYL6, TUBB4B, ARHGEF18, AARS2, HSD17B10, GTF2H2C, SMC4, TPP2, RB1CC1, DIS3, YWHAE, DPP9, JUND, LAMB1, SAMD1, ABT1, STK35, CHD1, WNT5A, BCAS2, TRA2B, NUDT5, ARPC3, DDX51, RPL26, ZNF740, MCM6, TRMT6, AGGF1, MADD, GLB1, SEH1L, SKIC2, BRD9, RRM2, CNOT1, LSM3, PGM3, IQGAP3, FBH1, TNPO3, YIPF2, ADCY6, GCLM, WIPI2, NOL7, MIEN1, CAP1, RABGGTB, SPTAN1, PIK3C3, EMB, UPF1, EIF5A, CUL3, ID2, TLCD3A, EXTL3, CCAR1, CBLL1, PHB2, GNG5, MAPK6, EFNB2, CCN2, MTMR2, E2F1, NUP58, HSPA4, ERBIN, NT5DC2, NOP14, NCAPH, ZC3H4, PDCD5, MAT2A, CLPTM1L, OSBPL9, TOMM7, HSPD1, PSMD12, EIF4A2, TOP3A, DDX52, NSMF, PMPCB, LUC7L2, ABCF2, UTP3, COPS7A, ADD3, HMGXB3, CASP8AP2, PRKAG1, CYB5R3, WASHC2A, GALNT1, DHFR, HIRA, SSB, NDUFAF8, U2SURP, RACK1, REEP4, TMEM38B, ADK, KARS1, NFRKB, BCCIP, PLA2G12A, EDEM3, TBC1D4, SHKBP1, RRP9, PCBD1, KLHDC10, SNX27, RNASEK, ATP8B2, POM121C, TASOR, DVL1, TPT1, KIAA1191, CSRP2, NOP2, HLA-B, KMT2D, CDKN1B, XTBD1, GTSE1, SUCO, MAPKAPK3, LMNB2, MINK1, YTHDC1, LRBA, YTHDF3, DHX34, CYBA, SNRNP70, DNMT1, UNC45A, MYDGF, INTS11, PPP1CC, TMEM115, IK, RNF26, WAPL, DRG2, ARHGEF12, CDC23, CABLES1, COX15, GRAMD1A, PTPN23, HNRNPA2B1, SMARCD1, USP14, CDC25B, UTP4, ZMYND11, ST13, YKT6, URB2, SCARB2, MYL12B, BAP1, SREK1, ERLIN1, NDRG3, VPS53, TOMM5, MYH14, TFAP2A, PPP5C, TONSL, PFN1, XPO1, LATS1, HMGCR, ITM2C, RPL10A, STT3B, SMIM10L1, MAN2A1, E2F7, MBD1, RPL18, NUP85, APC, CNPY2, MRPS16, NUS1, MGAT1, BCL2L12, NKTR, SPEN, MAP1S, RNF216, TDG, ERCC2, HNRNPA1, ANAPC1, BLCAP, MBD2, DDOST, HAT1, MFSD12, TAB2, DDX49, HEXA, PTTG1, ABCC4, SPAG5, DIAPH3, PTEN, PMPCA, FAF2, IMPDH1, FTL, TRMT61A, CUTA, ATP11B, DONSON, TUG1, ZNF644, CTSD, RBM33, DPM1, MPRIP, NDUFS2, HERC2, PIKFYVE, PLOD1, UBE2L3, SMARCC1, RAB11FIP1, LAPTM4B, CMBL, TKT, ITGB1BP1, POM121, EBNA1BP2, ATG9A, SLC6A15, EFTUD2, SAPCD2, BOD1L1, UBE2J2, LMBR1, WDR82, FKBP1A, IPO11, EMC7, WDR48, ARHGDIA, GPI, MLF2, BCL7A, LYPLA2, SNX5, KIF3B, ZCCHC12, NIN, UBB, EIF3D, MED12, SORD, TIMCC, PSMC2, SUPT6H, ATP2A2, TARS2, SACS, WASHC4, SARAF, HOXA10, MIER1, ATP6V1C1, TAF7, CHERP, CDCA3, LIPA, UROD, POMT1, TRIP6, TBC1D15, TLE5, RPL35, STK25, DLG5, RNF145, NOL8, ZBTB2, LRP3, KHSRP, ZNF655, PCNP, RACGAP1, RALY, URI1, CSE1L, PAIP1, ANKH, GPAT4, TRABD, TMED9, GRHPR, FAM120A, URM1, ORMDL3, DCTN1, EPHA7, HACL1, UTP6, NOTCH2, PHF20, SC5D, FN1, SFXN1, RBM42, TMEM259, DYNLRB1, PSMD4, ADNP2, FMNL2, AHCY, TWSG1, RAD54L2, HNRNPR, SCAND1, PTTG1IP, KCTD15, SDAD1, MYO1C, CNIH1, PDCD2, CEBPZOS, RAB7A, KRT8, CSTF2T, TRAM1, CACTIN, PMAIP1, MRPS2, AP3B1, RAI1, MICAL3, ABI2, LIMA1, TXNDC12, ZCCHC14, NCLN, SLC37A3, ITPR3, APP, MET, PUSL1, HLA-A, RPL31, GSS, PCYT1A, ELOF1, MPDU1, ERCC3, CDC37, ENTREP3, TUBGCP6, ASB6, ZSWIM8, CDKN2C, TMEM245, XRCC5, DYNC2I2, MYO1D, ARIH2, PDE4DIP, FZR1, SDHA, TM9SF2, CTPS1, EID1, CHMP4B, CKMT1B, AURKB, USP9X, SQSTM1, UGGT1, TMTC1, TUBB6, TRIM37, HELLS, HLA-E, PPIB, EPCAM, VCP, UBAP2, SMC3, FAM111B, SPIRE1, NUSAP1, DAG1, PLEKHJ1, GOLGA3, SPCS1, RHPN2, HSD17B4, TSEN34, RHOBTB3, CCZ1, TIMM8B, MIDN, SMCHD1, SF3B3, ANTXR1, RPS26, INTS10, RIC8A, MCM7, TXNDC17, RPL8, CCDC14, CYC1, TCF4, UTP20, SNX12, MAN1A2, NUB1, CPE, CEP85, PIGT, EXOSC10, CDT1, NBR1, POLR2H, ATP5MJ, NIBAN2, HSPA5, BUD23, TNKS, VASH1, SPINT2, RBM5, GAS1, VMP1, CUEDC2, RAD1, EXT1, SETD2, FUBP1, DHX30, MTARC1, ADGRL2, RER1, GRB2, JUP, HMGB1, TXNL4A, POP7, DNAJC11, MGAT4B, RPL36AL, UNG, RNASEH1, RPS7, LMAN2, PPM1F, MRPS26, USP15, TBC1D14, H1-10, CUL7, MRTO4, FBXO45, MACROH2A1, RPS25, UBA52, DNAJB11, INTS1, PANK3, DOT1L, PTPRA, DENR, TACC3, GSK3A, URB1, YEATS2, HYOU1, EIF3A, PSME3, MSH2, SRM, ZNF282, B2M, COX11, PAFAH1B1, NDUFB5, SNAP23, HOXA5, UBE2V1, MLH1, ERLIN2, KPNB1, ADAM10, EIF2B1, SPG7, PREPL, TSFM, PHF23, SLC25A11, CSTF3, HARS1, TMED4, AGAP1, SMG5, DUSP1, CPSF6, PITPNB, USP33, MRPL30, ARPC1A, SMAD5, SCRN1, KTN1, KDSR, NEDD4L, NIPA2, HLA-C, PITPNA, FLNA, BNIP2, NOLC1, TMSB10, LRRC8A, EIF4EBP2, DSC3, HSPA1B, CCAR2, TRIM25, EXO1, RPL27, SSNA1, CTDSP2, SLMAP, PPIP5K2, ZCCHC3, SAR1A, DMPK, ATAD3B, POLE, ARMC6, ACTG1, MARCHF6, ATP5MF, SEPTIN2, HTT, GNA11, PWP2, VPS36, TAP2, SMARCA5, SEC62, HIPK1, PRNP, FUBP3, TBL1XR1, TRIP13, LRWD1, EIF5, FOS, KMT2B, RAB5IF, TUSC3, KPNA1, DDX56, UBL5, GLO1, EEF2, CENPB, GATAD2A, VPS25, NCAPD2, MKNK2, PPP6R2, CWF19L1, BTAF1, TMTC3, C1QBP, LMAN1, FGFR3, NEURL4, TRMT2A, UCK1, ABCF3, NCDN, PCID2, ACO2, NT5C3B, RBBP8, CACUL1, MRPS27, ZACN, SLC39A14, NOC3L, PBX2, UHMK1, IP6K2, PVR, EPB41L2, PUM2, ATF6B, TARS1, NUP50, BAG1, NAPA, PTPN1, ATP5F1B, AP2B1, NSD3, PSMF1, ATP11A, OSTM1, SERP1, AKAP9, COQ8A, RPL28, SUV39H2, UBE2G1, TRIP12, SEM1, HOXD13, ARL16, ACSL3, NRDE2, PDS5A, ACVR2B, CAV1, ZER1, MIB1, AKR7A2, ZMAT2, AFF4, SNRPD1, HDGF, PPRC1, AKAP12, UAP1, HES1, DIP2B, SOD2, ANKFY1, RPL21, ABCA2, PCNA, GIT1, PIEZO1, DDX41, POLR2F, SLC39A7, PA2G4, MRPL27, NSA2, MESD, SLC35A4, TCF20, TBC1D13, CCDC50, CTNNBL1, ARL5A, POLDIP3, OS9, RCC2, SURF4, FASTKD5, RBM15B, BMS1, ZNF24, MYCBP2, NISCH, ACP1, PRDM4, CHPF2, ZFR, RELCH, CELSR2, IMPDH2, PPIF, TP53BP1, POLR1G, PI4KA, LARS2, ASH1L, PRDX3, PRKD3, ANAPC7, SLTM, GLRX5, EDC4, IL6ST, AP1G1, KIF5B, UNC119B, GOLGA4, STRBP, CALR, ETF1, BLMH, RB1, UBXN7, MRPS21, NCOA6, UBAP2L, HP1BP3, RHOA, MANBAL, TPI1, CIAO1, SEC23IP, TSLIG3B, PPP2R2A, CD63, TNFRSF10D, HIGD1A, RPL17-C18orf32, THOC5, MAU2, MTHFD1L, CDKN2B, NKRF, TYW3, CDCA5, ARHGEF7, DLGAP5, TRAPPC3, TEX261, TSPAN13, TMA7, SLC4A2, TNPO2, RPL30, CISD1, SENP2, ZWINT, LEPROTL1, WDR18, CTBP2, PSMA3, BUD31, DGKZ, GTF3C5, PLAGL2, POMGNT1, NIPBL, NCSTN, PPTC7, ANXA7, MTG1, EPN1, CHD4, PIN4, CCSAP, SMARCA4, SH3GLB2, TIMM13, WDR70, CRTAP, CMTM6, FAM107B, PCM1, HOXA13, RPL19, AGRN, GLUD1, SOX4, COASY, EHMT1, DDX21, CDC42BPB, DOCK4, ANO6, PREB, PFDN6, CD46, SAR1B, ATP6V0B, SMOC1, QRICH1, TOMM22, PDCD6IP, EIF2S1, MYO9B, SND1, PEA15, SLC23A2, APH1A, SMN1, TPX2, MKRN2, ELP6, MAML1, ARL1, MCM5, ARGLU1, SMAD7, CDS2, RAD51AP1, C8orf33, ABL1, CCNT1, GGA1, SKI, RPL22, COL4A2, UBE2M, SERF1B, CDK2, ANXA2, SULF2, LPCAT3, DAXX, ARID2, SGSM3, ZNF664, ATAD1, CAPN2, ETFB, WRNIP1, GCLC, MED15, BABAM1, TOP2B, TXNRD1, ARF3, PLEKHM2, CACHD1, RPA2, SLC35H1, CTDNEP1, RTL6, TP53BP2, IVD, TYK2, PRELID1, AGAP3, NUP155, MRPL37, TMPO, TAF9, MTCH1, RPS5, CDK11B, STRAP, LIFR, LUZP1, LIMS1, MRPL51, CEP89, DNAJA1, DMWD, GBF1, DNAJC8, EID2, TAF11, GPS2, NT5C2, CNOT6, MCM10, COCH, ERH, ARF4, NDUFS7, HSPA8, SMNDC1, AUP1, RPL38, PPHLN1, GATC, SLC2A1, CUL2, PPP2R1A, IGF2BP1, UBE2A, ACAA2, GTF2F1, KDM6A, LTN1, PIH1D1, PTDSS1, MAN2B1, EIF4B, KLC1, FNTA, RASL10B, PKP2, TSHZ1, NOP56, DVL3, HNRNPDL, DAZAP2, ASPH, PCYOX1, LRRC14, ERC1, CLASP2, DDX46, RTCB, NTN1, LASP1, CYCS, WBP11, PRRC2B, ILF3, LPCAT1, SLC30A1, ATF5, DENND6A, GLA, ELP5, TMEM183A, CSNK1G3, RPL23, IER2, ESF1, ACADVL, SIKE1, DUSP3, TFAM, XAB2, MPZL1, CCNC, SYMPK, MCL1, SUPT4H1, TOPBP1, SNAPC4, GRN, PCLAF, AFG3L2, KIFBP, MAP7D1, ITPA, CSDE1, SF3B1, TM9SF4, RANGAP1, STT3A, XPO7, PSD3, FOXC1, BECN1, RPS14, QSOX1, KIF23, IKBKB, FAM3C, AKT3, RPS12, SCO1, DAPK1, DDX11, WDR46, HMGA2, ZFAND3, SUPV3L1, CYFIP1, TMEM147, PIK3R2, CDC20, PSENEN, POLD1, IPO8, RSRC2, WDR83OS, DYNC1H1, RINT1, REPIN1, COPZ1, PODXL2, PHKA2, DMAC2, ADGRL1, STK4, PTGFRN, PNMA1, EVL, TIPARP, GNL2, RNF114, SEC22B, PTOV1, CLUH, ALG11, AGPS, MYBBP1A, ENTPD6, MFN2, TRAF4, IGF2BP2, PDRG1, ERP29, MRPL9, ZNF622, KRT19, DLST, ATP6V1G1, LPP, CSNK2A1, L3MBTL2, PAWR, GBA2, ZNF302, STAT1, ADM, RAP2A, MED1, GNPNAT1, RANBP2, APMAP, SKA2, SUMO1, GPN3, ATG13, ANKRD52, SLC16A1, H2AZ1, DST, PRKRIP1, SNRPD2, SPRTN, KMT5A, TOP2A, ZNF703, SEC61A1, SHOC2, FOSB, DHX8, ATP6V1A, MRPL14, CTNNB1, PTPN11, LIN28B, MYL6B, KLHL21, MAVS, EIF5B, SLC25A13, MRPS30, MAST2, NR2F6, DDAH1, ZNF134, HIGD2A, KIF21A, CHD3, DNAJB1, SRF, SNF8, SLF2, GLG1, OGA, CDC6, UBAC2, MAP2K2, GARRE1, SLC5A6, GRWD1, PKN2, LRRC59, TGOLN2, TTL, PRP4K, NDST1, NMT1, PYGB, OGDH, ERVK3-1, CBX6, DCAF1, ANKRD11, CHID1, UCK2, OXSR1, PDE12, RPAP3, TPM1, PRKAR2A, BCL2L11, PSMD14, SYF2, DBNL, ORAI2, IPO7, UHRF1, COL4A1, PRKDC, RPL37, DNAJC9, CCT5, UQCRC1, TCF3, MCM8, NSFL1C, GSTO1, PRDX1, REEP2, TMEM230, CLCN3, ZFX, RNF168, LRIG1, CNOT10, SZRD1, BAZ1B, RAB5C, EXOC5, ADISSP, FASTK, HMGA1, SPCS3, PNN, MCM3AP, MTIF2, SMN2, EMC4, ZC3H7B, EWSR1, AQR, GYS1, GMPPB, MTRF1L, GABARAP, U2AF2, NRP1, ECE1, RPP14, ADGRE5, DTYMK, DPY19L1, CDC34, ILRUN, RPS29, BCAT2, SETD6, RPS19BP1, CHMP1A, NUP188, ZZEF1, TBCB, FAM219B, HSPBP1, MYO5A, ADPGK, CLPTM1, PSMD2, CITED2, PSMB7, PSMD9, SRPRA, ZNF331, CHMP1B, RAI14, MPHOSPH10, PDCD4, PURB, NUP62, GPBP1, SIRT1, NEU1, FBXL3, RMND5B, IDH3B, MRM3, EDIL3, CAB39, VARS2, CLASRP, GLB1L2, UPF3B, LSM14A, ID1, CLN6, BUB1, CLU, NDFIP2, CUX1, CLSTN1, FTSJ3, CEBPZ, NDUFAF3, DNM1L, YWHAB, CALD1, RYBP, TLE1, PTGR3, ABHD17A, NOL6, SNX2, PHF10, ROMO1, DCAF16, WDR26, VAMP3, DNAJB6, PDAP1, HNRNPA0, IDE, NDUFB11, EIF2B5, MAEA, PPP3R1, ZNF770, CLINT1, RPS27, SNRPD3, CDH2, ZNF384, SV2A, CD320, DUT, NECTIN2, FGFR1, HEXIM1, DIABLO, CASK, U2AF1, LAMC1, KIF11, NAA50, SAP130, TIAL1, ANKRD28, PRPF38A, BRIX1, CASP3, APAF1, KIF2C, MRPL18, EFCAB14, SHTN1, LLGL1, HM13, PAK4, TROAP, EDF1, HDLBP, LRPAP1, DPP8, RAB31, CNP, TIMM22, CCDC137, IBTK, TRIO, RNF138, GPATCH8, ODC1, NDUFA9, LSG1, WDR3, ATAD2, UBP1, MGAT2, DDX50, PFDN5, GIGYF1, NOP53, NKIRAS2, RPL7, ZNF503, CHUK, RRP36, PSAP, SEC11A, CAST, ROCK1, SLC25A3, PTPRF, GNAI2, ACVR1B, RPL24, UBE2S, PDIA3, IRF2BP1, INCENP, CIT, ACTR1A, CCT2, PARG, CDC25A, GOLPH3, PCGF5, VPS29, CAMSAP1, RPS8, RBM6, GNS, C5orf15, AP2M1, HADHB, RAB18, YIPF5, KDM3B, CHPT1, MKRN1, CRK, TRIM26, RMDN3, KLHL15, MYH10, TMX3, SGTA, VOPP1, SAP30BP, AP1S1, ZFYVE16, NCR3LG1, SGSM2, CALM3, PAPOLA, ACTL6A, ADAR, FNDC3A, CSTB, BRD8, RPS15, MT-ND2, RPA1, SPTLC2, RPL15, PDCD6, ERI3, TWNK, COPB2, NDRG1, IP6K1, SLC25A4, DGCR2, CENPF, MAPK14, ZBTB21, RPL6, GIPC1, DDX24, CERK, SUV39H1, PKM, SLC38A1, DDX39A, PARD3, CPSF1, RCOR1, SLC27A4, SLU7, KXD1, LGR4, CNOT2, TSLIG3A, IRS4, G3BP2, RAB3GAP2, MACROH2A2, NRDC, TPR, ALDH3A2, GAK, PBK, PPP6R1, GTF2H2, BCAT1, PRPF31, COX7C, NR3C1, EEF1B2, PABPC4, DROSHA, S100A10, MRPS7, MED29, HIF1AN, KIF18B, SGPL1, SKIC3, GNL1, REXO4, TWF1, PTGES2, PNPT1, ACTN4, CSNK1D, ALG3, RUSC1, SETX, PRMT1, MYO19, M6PR, PHF8, TOR1A, LLPH, VPS33A, RPL13A, GNG10, NDUFA12, DPY19L3, ARHGAP5, WDTC1, HS2ST1, CTSB, MAK16, ATP5MK, STRN4, DYNC1LI1, IQGAP2, CCDC25, VPS26A, KAT6B, PPP2R5D, RPS6KA3, ERGIC3, BLM, ZNF639, FAM168B, RFC4, ITGAV, EIF4E2, WAC, KLHDC3, GOLGA7, JUNB, GET3, NEK4, COPS3, NAA35, GABPA, CANT1, TMED7, ATP6V1B2, CDKN2A, EIF6, RPL11, DNTTIP2, PEX5, FAM13B, MTRR, COLGALT1, RPL29, POP4, MTREX, USP48, ANP32E, ME2, PDCD11, TMBIM6, RARS2, SMARCAD1, LONP1, IGF2R, KIF4A, NUP214, MAP4, NDUFB2, RCC1L, HNRNPH2, ATP5IF1, SPRING1, TMEM203, ECHS1, BRPF1, KIF20B, LDHB, KCTD12, HK1, STAU1, DDX23, SLC35B4, MAP1B, DVL2, ARAF, NUP93, CDC42SE1, PWP1, KCTD9, ISG20L2, TOP3B, NCOA4, ERGIC1, CENPH, KDM5A, ATP2B1, RNF123, CDK1, NDUFA2, UPF2, EXOC3, XPNPEP1, SNRNP200, DHX16, TMEM214, HGS, RNF11, NUCB1, SUN1, PSMB6, ALDH9A1, TRAF3, RAB5B, BRAT1, TPGS2, CEP55, RPS28, MRPL22, VCAN, MRPL47, ADAMTS1, GLT8D1, ECT2, EFNB1, TUBGCP2, EZH2, ARL6IP4, PBRM1, RPN2, EFNA5, ASAH1, BTBD6, GALNT7, SNRPG, MYH9, PRKCI, CXXC1, GPS1, PRKCSH, MBD3, DOCK1, TMF1, FECH, NUDT15, PIN1, LEMD3, CDC50A, KIFC1, ESPL1, PFN2, SLC39A3, CDC14B, SOX12, DDX19A, ATP13A2, BZW1, INA, LCP1, OAT, MARCHF5, SKP2, MYL12A, KIAA1671, TRPC4AP, OXCT1, LAS1L, GTF3C2, R3HCC1, MYBL2, FERMT2, TM7SF3, DLAT, VCL, ABCF2-H2BK1, RPLP0, CCN1, IMP4, SH3GL1, RPL17, CERS2, LRRC40, AKT1S1, MFN1, SCARB1, JTB, UBE2V2, SUMO3, HLTF, DDX42, APEH, YES1, SLC1A3, NPC1, PPP1R15A, DICER1, PI4KB, CSK, ELP3, ELAC2, TBCA, DPH2, REXO1, LRRC47, ATN1, NUP88, APLP2, APPL1, HNRNPUL2, VDAC1, KANK2, TXNL1, NARS1, TMEM14B, UQCRQ, TCP1, KRT18, MRPL20, UBTF, AP2A1, TMEM181, SYNCRIP, DNAJB12, GFM2, SUN2, DNAJC10, MED4, AMOTL1, RPSA2, RCC1, GNPTAB, GOLGA8A, DSP, CMTR1, ZZZ3, TLN1, RUVBL2, CELSR1, VPS13A, FXR2, GRK6, USP19, RNMT, MED22, PPP1R2, SCYL2, RAP1B, UBA3, RIOK3, ATF7IP, FANCA, NPLOC4, ZC3H11A, CALU, UBE2E1, DSN1, TOMM34, KCTD20, AAR2, NSF, BUB1B, PSMC5, YIPF3, NUP205, MBD6, NELFB, MARS1, RPL14, CHCHD1, BAHD1, DAZAP1, RPS11, GNL3, GHITM, MCRS1, NXF1, ATP9A, WDR5, PLD3, IPO9, ELOVL5, COX6B1, ZNF260, MLX, MAF1, RPS9, SHMT2, SEC11C, SMIM15, UBR4, PICALM, TRIM28, SMG7, LAMP1, CAVIN1, BAG6, THOP1, ARL5B, SNX1, DBN1, RPS20, USP16, BRF1, HADHA, CMPK1, MRPL41, P3H4, KIAA1143, QSOX2, KLHL9, ARLN, PPA1, PTPRS, TYRO3, TES, ERBB2, KRI1, SEC23B, IWS1, ZNHIT1, POLR2C, BRK1, NCBP2, PGD, TRIM41, PRR12, SF3B4, DDX27, SREK1IP1, RND3, PPIL2, LSR, LENG8, HOXA9, KIF2A, GTF3C3, ECH1, ADNP, GEMIN4, TRIB1, AHCTF1, ANXA11, TPM4, TAOK1, PAM, UCHL1, KDM4A, GAPDH, MAP3K3, YAP1, NUP210, TOR1AIP1, MBNL1, SEC16A, SLC30A5, PEG10, CCNA2, DDX5, SAMD11, ID3, NDUFV2, TUBA1B, NHP2, AP2S1, MCM4, GPR107, AZIN1, GADD45A, PCNT, WSB2, KLHL42, EIF4A1, SF3B5, NMD3, GPX1, STAT3, KCTD10, LDB1, TMEM106C, PRKAA1, VARS1, RRBP1, LMNB1, ARHGAP11A, TFRC, GRIPAP1, SLC35E1, NR2F1, NUTF2, YBX3, MTMR12, CEP250, TRMU, MCCC2, TYMS, DSG2, RRP7A, RRP1B, RPS16, NOP16, RPL36, MLLT1, UBLCP1, RBM22, C1orf21, THOC7, PPP2CB, MAP2K4, GINS2, B3GALT6, ANAPC5, SMC1A, PLOD2, TSR1, CCDC97, RABEP1, ATP6V1F, NBEAL2, FBXW5, PLXNA1, TUSC2, COX7A2L, SMAD2, TTLL12, AURKAIP1, RPL5, KIAA2013, SAMHD1, LAMTOR5, ATP13A1, GFM1, EIF2S2, SMC2, FIS1, SPTBN1, PDHB, ZWILCH, LAMB2, CPNE1, OTUD5, EMC10, ARRB2, NPTX1, WDR62, RGPD6, FYTTD1, CCDC124, TECR, EIF4G3, DUS1L, NDC1, FLNB, SUMO2, TRPM7, ATP1A1, HSPA9, NAA38, RNF5, CEBPG, VAPA, TMEM123, ENSA, USF2, LANCL1, MAP3K7, MTOR, CCNY, BSG, PFAS, TRIM8, TNKS2, C5orf24, ULK1, SAMD4B, ADGRA3, CTNNA1, BAX, ATP5F1A, RAB35, KIF20A, MMADHC, ZNF444, ZNF37A, ZSCAN18, LZTR1, FAM53C, TBCD, YTHDC2, NNT, MLLT6, MIA3, SMAD4, VPS4B, GADD45B, SARM1, SLC7A1, BTF3, RBM27, RAD21, ITGB1, SMARCE1, TRUB1, FREM2, MBTPS1, SLC25A38, RPS24, RPRD1A, PPP1R12C, HAUS6, FAM32A, DHX29, YWHAG, CTSA, BAK1, NBPF1, EMC3, ITPRID2, MOCS2, PTPRK, RBFOX2, MORC4, SLC7A6, SACM1L, FMC1-LUC7L2, BAZ2A, SDF4, PPP3CB, TMEM167A, OCLN, GPATCH4, SLIT2, ZBTB35, FAM171A1, CIZ1, OTULIN, ZDHHC3, HNRNPAB, ZIC2, KDELR1, GATA6, MORF4L1, TNRC18, EIF4G1, CNOT3, CEP192, GLRX3, MACF1, TMEM50A, CD47, NCBP1, RPTOR, NCBP3, CYTH2, DHX33, ZNF106, HES4, OSBPL8, EPHB4, DAP, POFUT1, OTUD4, NRAS, PAK2, RHOB, SCAF1, GATAD2B, ATP2C1, TAF15, BPNT2, HSP90B1, ALDH1A2, NCAM1, ATXN7L3, PPT1, PCSK6, CHMP2A, GOLIM4, MRPL38, RPL35A, GUSB, GXYLT1, NDC80, CREG1, TMEM184B, CPSF4, SNRPB, MAN2A2, RAB8A, RBM3, RNF167, AAMP, AGBL5, CDCA2, HSPE1, PRKAA2, CCT6A, LARP4, SNX4, PLEKHB2, SIN3B, CBFB, NDUFB8, RFX5, NHERF1, NR2F2, TXLNA, LMTK2, SENP3, SUZ12, FXR1, CANX, SLK, CCDC47, AIF1L, ZNF787, AP1M1, COMMD4, ABCC5, PPP1R9B, C5orf22, RPL3, ANLN, DMXL1, PPAT, SLC7A2, B4GALT5, RNF4, PET100, POMP, YBX1, OPA1, UFD1, CTCF, KRAS, SAE1, DDT, SNRNP25, RANBP3, GCN1, HNRNPF, UNC13B, HAUS5, ZNF316, CC2D1A, RALGAPB, PAXBP1, RRP1, VDAC2
Column: mmc14.xlsx-Table_S13-DEGs_in_NaAsO2_cells-Unnamed_0
Caption: up and downregulated, respectively, in NaAsO2-treated, N-expressing samples (Q < 0.05; Figure 5A, right; **Table S13**)  Table S13. Differentially expressed genes (DEGs) upon N expression in NaAsO2 treated HEK293 cells, related to Figure 5

Paper: PMC8642831 (part 6 of 8)
